Paper: PMC5771024
Source: Rummagene, which extracts columns of genes from supplementary tables. Genes are given as human symbols even where the study used another organism, and not in the table's order.

Column: 40694_2018_Article_45.nxml--Fractions
Caption: fraction among all the eluted molecules was also evaluated after peak area integration (Table **3**)  Biochemical properties of the fractions eluted after SEC fractionation of raw and fermented SDW: quantitative distribution of each fraction and ratio of maxima fluorescence intensity for the three A, B and C peak areas detected in their EEMRaw SDWF1F2F3F4F5F6F7
Genes (5): F7, F3, F2, F5, ATP5PF
